Paper: PMC10849783
Source: Rummagene, which extracts columns of genes from supplementary tables. Genes are given as human symbols even where the study used another organism, and not in the table's order.

Column: CPR-57-e13544-s001.docx-1-Gene
Genes (6): CHGA, DAP3, ESD, LGR5, MUC2, VIL1
